Paper: PMC6906267
Gene lists read by software from the paper's tables and supplementary files (Rummagene). Names were converted to human gene symbols, whatever the organism studied; row order is not kept.

Column: v1.xml-Table_1-Gene_Symbol
Genes (22): ASPM BUB1B CCNA2 CENPF DBF4 DLGAP5 EZH2 FOXM1 KIF20A KIF4A MAD2L1 MCM2 MCM4 MKI67 NSD2 PRC1 RACGAP1 RAD51AP1 TOP2A TPX2 TTK XPOT
